Paper: PMC6168274 (part 1 of 3)
Source: Rummagene, which extracts columns of genes from supplementary tables. Genes are given as human symbols even where the study used another organism, and not in the table's order.

Column: JCB_201711002_DataS2.xlsx-Hits_in_both_replicas_A549-Gene_names
Caption: Dataset 2 (Excel file)
Genes (1645): AACS, AAGAB, AAR2, AARS1, AATF, ABCD3, ABCE1, ABCF1, ABCF2, ABHD12, ABR, ACAA1, ACAA2, ACACA, ACAD9, ACADSB, ACADVL, ACAT1, ACAT2, ACBD3, ACLY, ACO2, ACOT7, ACOT9, ACOX1, ACSL1, ACSL3, ACSL4, ACTG1, ACTN1, ACTN4, ACTR10, ACTR1A, ACTR1B, ACTR2, ACTR3, ADA, ADAM10, ADAM9, ADAR, ADD1, ADH5, ADK, ADRM1, ADSL, ADSS2, AFF4, AGFG1, AGK, AGO2, AGPAT5, AGPS, AHCY, AHNAK, AHNAK2, AHSA1, AIFM1, AIFM2, AIMP1, AIMP2, AIP, AK2, AKR1A1, AKR1B1, AKR1B10, AKR1C1, AKR1C2, AKR1C3, AKT2, ALCAM, ALDH16A1, ALDH18A1, ALDH1A1, ALDH1B1, ALDH2, ALDH3A1, ALDH3A2, ALDH4A1, ALDH5A1, ALDH7A1, ALDH9A1, ALDOA, ALG1, ALG6, ALKBH5, ANAPC4, ANAPC7, ANKFY1, ANP32B, ANP32E, ANXA1, ANXA11, ANXA3, ANXA4, ANXA5, ANXA6, ANXA7, AP1B1, AP1G1, AP1M1, AP2A1, AP2A2, AP2B1, AP2M1, AP3B1, AP3D1, AP3M1, APEH, APEX1, API5, APMAP, ARCN1, ARF4, ARFGAP1, ARFGAP2, ARFGEF2, ARFIP1, ARHGAP1, ARHGDIA, ARHGEF1, ARL6IP1, ARMC8, ARPC1B, ARPC2, ARPC3, ASH2L, ASNS, ASPH, ATE1, ATG3, ATG7, ATIC, ATL2, ATL3, ATP11A, ATP1A1, ATP1B1, ATP2A2, ATP5F1A, ATP5F1B, ATP5F1C, ATP6V0D1, ATP6V1A, ATP6V1B2, ATP6V1C1, ATP6V1H, ATRIP, ATXN10, AUP1, B4GALT1, BABAM2, BAIAP2, BAIAP2L1, BASP1, BCAM, BCAP31, BCAT2, BCCIP, BCS1L, BLM, BLMH, BLVRA, BPNT1, BPNT2, BRAT1, BRI3BP, BRIX1, BSG, BUB3, BZW1, BZW2, C19orf47, C1QBP, CA12, CACYBP, CAD, CALCOCO2, CALD1, CALR, CALU, CAMK2D, CAND1, CANX, CAP1, CAP2, CAPG, CAPN1, CAPN2, CAPNS1, CAPRIN1, CAPZA1, CAPZA2, CAPZB, CARS1, CARS2, CASK, CAST, CAT, CAV1, CAVIN1, CAVIN2, CBR1, CCAR1, CCAR2, CCDC47, CCDC6, CCDC86, CCNK, CCT2, CCT3, CCT4, CCT5, CCT6A, CCT7, CCT8, CD151, CD2AP, CD44, CD55, CD81, CD9, CDC123, CDC16, CDC27, CDC37, CDC42, CDC42BPA, CDC5L, CDC73, CDK5RAP3, CELF1, CENPV, CEP164, CEP55, CES1, CFAP100, CFL1, CGAS, CHD1, CHMP4B, CHORDC1, CIAO1, CIAPIN1, CIP2A, CKAP4, CKAP5, CLCC1, CLIC1, CLINT1, CLPB, CLPX, CLTC, CMAS, CNDP2, CNN2, CNN3, CNP, CNTN1, COASY, COG5, COLGALT1, COPA, COPB1, COPB2, COPG1, COPG2, COPS2, COPS3, COPS4, COPS6, CORO1B, CORO1C, COX4I1, CPNE1, CPNE3, CPPED1, CPS1, CPSF2, CPSF3, CPSF6, CPSF7, CPT1A, CREBBP, CRNKL1, CRTAP, CRYZ, CS, CSDE1, CSE1L, CSK, CSRP1, CSTF1, CSTF2, CSTF3, CTBP2, CTNNA1, CTNNA2, CTNNB1, CTNNBL1, CTNND1, CTPS1, CTSB, CTSD, CTTN, CUL1, CUL2, CUL3, CUL4B, CUL5, CWF19L1, CYB5R3, CYFIP1, CYFIP2, CYP24A1, CYP2S1, CYP51A1, DAP3, DARS2, DBNL, DCDC1, DCK, DCPH1, DCPS, DCTN1, DCTN2, DCTN3, DDB1, DDOST, DDRGK1, DDX1, DDX10, DDX17, DDX18, DDX19A, DDX21, DDX23, DDX24, DDX27, DDX39B, DDX3X, DDX3Y, DDX42, DDX46, DDX47, DDX5, DDX50, DDX52, DDX54, DDX56, DDX6, DEK, DERL1, DFFA, DHCR24, DHCR7, DHRS7, DHTKD1, DHX15, DHX30, DHX36, DHX9, DIS3, DKC1, DLAT, DLD, DLST, DNAAF5, DNAJA1, DNAJA2, DNAJB1, DNAJB11, DNAJB12, DNAJC10, DNAJC11, DNAJC2, DNAJC7, DNHD1, DNM1, DNM1L, DNM2, DPP3, DPP9, DPYSL2, DPYSL3, DRG1, DRG2, DSP, DST, DSTN, DYNC1H1, DYNC1I2, DYNC1LI1, DYNC1LI2, EBF2, EBNA1BP2, EBP, ECH1, EEF1A2, EEF1B2, EEF1D, EEF1G, EEF2, EFTUD2, EHD1, EHD2, EHD4, EIF2A, EIF2AK2, EIF2AK4, EIF2B2, EIF2B4, EIF2D, EIF2S1, EIF2S2, EIF3A, EIF3B, EIF3D, EIF3E, EIF3F, EIF3G, EIF3H, EIF3I, EIF3J, EIF3L, EIF3M, EIF4A1, EIF4A3, EIF4B, EIF4G1, EIF4G2, EIF5, EIF5B, EIF6, ELAC2, ELAVL1, EMC1, EMD, EML4, ENAH, ENO1, ENO2, EPB41L1, EPHA2, EPHX1, EPRS1, EPS15L1, EPS8, EPS8L2, ERAP1, ERGIC1, ERGIC3, ERI1, ERLEC1, ERLIN1, ERLIN2, ERO1A, ERP29, ERP44, ESD, ESF1, ESYT1, ESYT2, ETF1, ETFA, EWSR1, EXOC4, EXOC5, EXOC6B, EXOC7, EXOC8, EXOSC10, EXOSC9, EZR, FAF1, FAF2, FAM120A, FAM50A, FAR1, FARSA, FARSB, FASN, FASTKD2, FASTKD4, FASTKD5, FBL, FBXO22, FDPS, FDXR, FECH, FEN1, FERMT2, FH, FIP1L1, FKBP10, FKBP4, FKBP9, FLII, FLNA, FLNB, FLOT1, FLOT2, FNTA, FSCN1, FTO, FTSJ3, FUBP1, FUBP3, FUS, FXR1, G3BP1, G3BP2, G6PD, GAA, GALE, GALK1, GALM, GALNT1, GALNT2, GALNT7, GANAB, GAPDH, GART, GBA1, GBE1, GCLC, GCN1, GDI1, GDI2, GEMIN4, GEMIN5, GET3, GFM1, GFPT1, GFUS, GIPC1, GLA, GLG1, GLMN, GLOD4, GLRX3, GLS, GMPPA, GMPR2, GMPS, GNA11, GNAI1, GNAI2, GNAI3, GNAS, GNB1, GNB2, GNE, GNL3, GNPAT, GOLGA4, GOPC, GORASP2, GOT1, GOT2, GPD2, GPI, GPRC5A, GPS1, GRHPR, GRSF1, GRWD1, GSDMD, GSDME, GSK3A, GSPT1, GSR, GSS, GSTP1, GTF3C2, GTF3C3, GTF3C4, GTPBP4, GUCY2C, H1-2, H1-3, H1-4, H1-5, H3C15, H4C1, HABP2, HACL2, HADHA, HADHB, HARS1, HARS2, HAT1, HAUS4, HBS1L, HDAC1, HDAC2, HDGF, HDLBP, HEATR1, HECTD4, HERC2, HERC4, HEXA, HEXB, HIBCH, HIP1, HK1, HKDC1, HLA-A, HLTF, HM13, HMBS, HMGCS1, HMOX1, HNRNPA0, HNRNPA2B1, HNRNPA3, HNRNPAB, HNRNPD, HNRNPDL, HNRNPF, HNRNPH1, HNRNPH3, HNRNPK, HNRNPL, HNRNPM, HNRNPU, HNRNPUL1, HOOK3, HP1BP3, HPF1, HSD17B11, HSD17B4, HSDL2, HSP90AA1, HSP90AB1, HSP90B1, HSPA12A, HSPA14, HSPA1A, HSPA2, HSPA4, HSPA4L, HSPA5, HSPA8, HSPA9, HSPB1, HSPBP1, HSPD1, HSPE1, HSPH1, IARS1, IARS2, IDE, IDH1, IDH2, IDH3A, IDH3B, IDH3G, IDI1, IFIT5, IGF2BP1, IGF2BP2, IGF2BP3, IK, IKBIP, IKBKB, IL18R1, ILF2, ILF3, ILK, IMMT, IMPDH1, IMPDH2, INPP4B, INPPL1, INTS7, IPO11, IPO4, IPO5, IPO7, IPO9, IQGAP1, IREB2, IRGQ, IST1, ISYNA1, ITGA2, ITGA3, ITGAV, ITGB1, ITGB5, ITPRIP, JMJD6, JUP, KARS1, KATNAL2, KHDRBS1, KHSRP, KIF23, KIF2A, KIF5B, KIFBP, KIFC3, KLC1, KNOP1, KNTC1, KPNA1, KPNA2, KPNA3, KPNA4, KPNA6, KPNB1, KRR1, KRT18, KTN1, KYNU, L3HYPDH, LACTB, LACTB2, LAMP1, LANCL1, LANCL2, LAP3, LAPTM4A, LARP4B, LARS1, LARS2, LAS1L, LASP1, LDHA, LDHB, LETM1, LIG3, LLGL2, LMAN1, LMAN2, LMCD1, LMNA, LMNB1, LMNB2, LONP1, LPP, LRPPRC, LRRC40, LRRC47, LRRC59, LSS, LTA4H, LUC7L, LUC7L2, LUC7L3, LYAR, M6PR, MACF1, MACROH2A1, MAGED2, MALT1, MAP1B, MAP2K1, MAP2K2, MAP2K4, MAPK1, MAPK14, MAPRE1, MAPRE2, MARCKS, MAT2A, MAT2B, MATR3, MAVS, MCM2, MCM3, MCM4, MCM5, MCM6, MCM7, MCMBP, MCU, MDH1, MDH2, MDN1, ME1, ME2, METAP1, METAP2, METTL13, MGST1, MGST3, MIA3, MID1, MINPP1, MISP, MLEC, MMS19, MOGS, MORF4L1, MPDU1, MPRIP, MPST, MPZL1, MRE11, MRM3, MRPL37, MRPL38, MRPS22, MRPS27, MRPS35, MRPS5, MRPS9, MSH2, MSH6, MSN, MT-ATP6, MTCH2, MTDH, MTHFD1, MTHFD1L, MTREX, MVP, MYBBP1A, MYG1, MYH14, MYH9, MYLK, MYO1B, MYO1C, MYO1E, MYO9B, MYOF, NAA15, NAA25, NACA, NAE1, NAGK, NAMPT, NANS, NAP1L1, NAPA, NARS1, NASP, NAT10, NCAPD2, NCAPG, NCAPH, NCBP1, NCEH1, NCKAP1, NCOA4, NCOR1, NCOR2, NDRG1, NDRG3, NDUFA10, NDUFA9, NDUFS1, NDUFS2, NDUFV1, NEDD4, NELFB, NFKB2, NFS1, NGDN, NHERF1, NIBAN2, NIF3L1, NIFK, NLE1, NLN, NLRP2, NMD3, NME1, NMI, NMT1, NNMT, NNT, NOC2L, NOC3L, NOC4L, NOL11, NOL6, NOL9, NOLC1, NONO, NOP14, NOP2, NOP56, NOP58, NOP9, NPEPPS, NPLOC4, NPM1, NQO1, NR3C1, NRBP1, NRCAM, NRDC, NSDHL, NSF, NSFL1C, NSUN2, NT5C2, NT5DC1, NT5DC3, NT5E, NUCB1, NUCLEOLIN, NUDC, NUDCD1, NUDCD3, NUDT19, NUDT5, NUFIP2, NUMA1, NUP107, NUP133, NUP155, NUP160, NUP205, NUP37, NUP43, NUP54, NUP62, NUP85, NUP88, NUP93, NUP98, NXN, OAS3, OAT, OCIAD1, OCRL, OGA, OGDH, OGT, OLA1, OPA1, ORC3, OSBP, OSBPL11, OSBPL9, OSTC, OTUB1, OXA1L, OXSR1, P4HA1, P4HB, PA2G4, PABPC1, PABPC4, PABPN1, PACSIN2, PAF1, PAFAH1B1, PAICS, PAIP1, PAK2, PAK4, PALLD, PAPOLA, PAPSS1, PAPSS2, PAQR5, PARK7, PARN, PARP1, PARVA, PATL1, PBDC1, PBK, PCBP1, PCBP2, PCCB, PCNA, PCYOX1, PCYT1A, PDCD11, PDCD6IP, PDE12, PDHA1, PDHB, PDIA3, PDIA4, PDIA6, PDLIM1, PDLIM5, PDLIM7, PDPR, PDS5A, PDXDC1, PDXK, PEBP1, PELP1, PEPD, PES1, PFAS, PFKL, PFKM, PFKP, PFN1, PGAM1, PGD, PGK1, PGLS, PGM1, PGM2, PGM2L1, PGM3, PGP, PHB1, PHB2, PHF6, PHGDH, PHKB, PHPT1, PI4K2A, PICALM, PIGK, PIGS, PIP4K2C, PIR, PITPNB, PITRM1, PLA2G4A, PLAA, PLCB3, PLCH1, PLEC, PLIN2, PLIN3, PLOD1, PLOD2, PLOD3, PLS1, PLS3, PLXNB2, PMPCA, PNN, PNO1, PNPT1, POLA1, POLA2, POLDIP2, POLDIP3, POLR1B, POLR1C, POLR2H, POLRMT, PON2, POP1, POR, PPA1, PPA2, PPAN, PPIA, PPIB, PPID, PPM1A, PPM1G, PPME1, PPOX, PPP1CB, PPP1CC, PPP1R7, PPP2R1A, PPP2R1B, PPP2R2A, PPP2R5D, PPP2R5E, PPP3CA, PPP4C, PPP4R3A, PPP5C, PPP6R1, PRDX1, PRDX3, PRDX5, PRDX6, PREP, PRIM1, PRIM2, PRKAA1, PRKAR1A, PRKAR2A, PRKCA, PRKCI, PRKCSH, PRKDC, PRMT1, PRMT3, PRMT5, PRPF19, PRPF3, PRPF31, PRPF4, PRPF6, PRPF8, PRPSAP1, PRPSAP2, PRRC2A, PSAP, PSAT1, PSIP1, PSMA1, PSMA4, PSMA6, PSMC1, PSMC2, PSMC3, PSMC4, PSMC5, PSMC6, PSMD1, PSMD11, PSMD12, PSMD13, PSMD14, PSMD2, PSMD3, PSMD4, PSMD5, PSMD6, PSMD7, PSME3, PSPC1, PTBP1, PTBP3, PTCD3, PTGES3, PTGR1, PTGR2, PTPA, PTPN1, PTPN11, PTPN12, PTRH2, PTTG1IP, PUF60, PUM3, PURA, PUS1, PUS7, PVR, PWP1, PWP2, PXN, PYGB, PYGL, QSOX2, QTRT2, RAB10, RAB1A, RAB5C, RACGAP1, RACK1, RAD23B, RAD51C, RAE1, RALY, RAN, RANBP1, RANBP2, RANBP3, RANGAP1, RAP1GDS1, RARS1, RAVER1, RBBP4, RBBP7, RBM14, RBM17, RBM25, RBM28, RBM34, RBM39, RBM4, RBM42, RBM47, RBMS2, RCC1, RCC2, RCL1, RCN1, RCN2, RDX, RECQL, RELA, RETSAT, RFC2, RFC3, RHOT2, RHPN2, RNF14, RNF40, RNH1, RNMT, RNPEP, RNPS1, RO60, RPA1, RPA3, RPAP3, RPL10A, RPL11, RPL12, RPL13, RPL13A, RPL14, RPL15, RPL19, RPL21, RPL23, RPL23A, RPL24, RPL27A, RPL28, RPL29, RPL3, RPL30, RPL32, RPL34, RPL35, RPL4, RPL5, RPL6, RPL7, RPL7A, RPL8, RPL9, RPLP1, RPLP2, RPN1, RPN2, RPP40, RPS10, RPS11, RPS12, RPS13, RPS14, RPS16, RPS19, RPS2, RPS23, RPS24, RPS25, RPS3, RPS3A, RPS4X, RPS5, RPS6, RPS6KA3, RPS7, RPS8, RRBP1, RRM1, RRM2, RRP1, RRP12, RRP1B, RRP8, RRP9, RRS1, RSL1D1, RTCA, RTCB, RTF1, RTF2, RTN1, RTN4, RTRAF, RUFY1, RUVBL1, RUVBL2, S100A10, S100A11, SAAL1, SACM1L, SAE1, SAMM50, SARS2, SART1, SART3, SCAMP1, SCAMP3, SCARB1, SCARB2, SCCPDH, SCD, SCFD1, SCLY, SCRN1, SCRN2, SCYL1, SCYL2, SDHA, SDSL, SEC13, SEC22B, SEC23A, SEC23B, SEC23IP, SEC24A, SEC24C, SEC31A, SEC61B, SEC63, SEL1L, SEPHS1, SERBP1, SERPINB1, SERPINB6, SERPINB9, SERPINE1, SERPINH1, SET, SETD3, SF1, SF3A1, SF3A2, SF3A3, SF3B1, SF3B2, SF3B3, SF3B4, SFN, SFPQ, SFXN1, SGPL1, SGTA, SH2D4A, SH3BGRL, SH3GL1, SH3KBP1, SH3PXD2B, SHMT1, SHMT2, SHTN1, SLC1A5, SLC25A12, SLC25A13, SLC25A24, SLC25A3, SLC25A5, SLC25A6, SLC27A2, SLC30A1, SLC33A1, SLC38A2, SLC3A2, SLC7A5, SMAD2, SMAD3, SMARCA5, SMARCB1, SMARCC2, SMC1A, SMC2, SMPD4, SMS, SMU1, SND1, SNRNP200, SNRNP70, SNRPB2, SNRPD1, SNW1, SNX1, SNX17, SNX2, SNX27, SNX5, SNX6, SNX9, SORD, SPART, SPATS2, SPATS2L, SPICE1, SPTAN1, SPTBN1, SPTLC1, SQOR, SQSTM1, SRBD1, SRC, SRP54, SRP68, SRP72, SRPK1, SRRT, SRSF1, SRSF11, SRSF5, SRSF6, SRSF7, SSB, SSBP1, SSR1, SSRP1, STAG2, STAM, STAM2, STAMBP, STARD9, STAT1, STAT3, STAU1, STAU2, STIM1, STIP1, STOM, STOML2, STRAP, STT3A, STT3B, STXBP1, STXBP3, SUB1, SUCLA2, SUCLG1, SUCLG2, SUGT1, SUMO1, SUPT16H, SUPT5H, SUPV3L1, SWAP70, SYAP1, SYCE1, SYNCRIP, SYNE1, SYNE2, SYPL1, TACC2, TAF4, TAGLN2, TALDO1, TARDBP, TARS1, TAX1BP1, TBC1D13, TBC1D15, TBC1D2, TBCD, TBCE, TBK1, TBL2, TBL3, TCEA1, TCP1, TEP1, TES, TEX10, TEX264, TFG, TFRC, TGFBI, TGM2, THOC2, THOC5, THOP1, THUMPD1, THUMPD3, TIA1, TIAL1, TIMM44, TIMM50, TKFC, TKT, TLN1, TM9SF2, TM9SF3, TMED10, TMEM106B, TMEM214, TMEM33, TMEM43, TMEM62, TMOD3, TMPO, TMTC3, TMX1, TMX2, TMX3, TNFAIP2, TNPO1, TNPO3, TNS3, TOMM40, TOMM70, TOP1, TOP2B, TOR1AIP1, TOR1AIP2, TOR4A, TP53I3, TPI1, TPM1, TRA2A, TRA2B, TRAP1, TRIM16, TRIM25, TRIM28, TRIM4, TRIM47, TRIP13, TRIP6, TRMT10C, TRMT1L, TRMT6, TRNT1, TSFM, TSG101, TSLIG3A, TSLIG3B, TSPYL5, TSR1, TTC27, TTI1, TTLL12, TTN, TUBA1C, TUBA4A, TUBB, TUBB2A, TUBB2B, TUBB3, TUBB4B, TUBB6, TUBB8, TUBGCP2, TUFM, TWF1, TWF2, TXLNA, TXN, TXNDC5, TXNL1, TXNRD1, U2AF2, U2SURP, UBA1, UBA2, UBA3, UBA6, UBE2N, UBE2O, UBFD1, UBLCP1, UBQLN2, UBR4, UBTF, UBXN4, UCHL1, UFD1, UFL1, UGDH, UGGT1, UGP2, UHRF1, UMPS, UNC45A, UQCRC1, UQCRC2, UROD, USO1, USP10, USP11, USP14, USP15, USP24, USP39, USP5, USP7, USP9X, UTP14A, UTP15, UTP18, UTP3, UTP6, VARS1, VASP, VAT1, VAV3, VCL, VCP, VDAC1, VDAC2, VDAC3, VIM, VPS16, VPS18, VPS26A, VPS33A, VPS33B, VPS35, VPS35L, VPS4B, VPS53, VTA1, WARS1, WASF2, WASHC4, WASHC5, WASL, WBP11, WDR1, WDR12, WDR18, WDR3, WDR36, WDR43, WDR5, WDR77, XPNPEP1, XPO1, XPO5, XPO7, XPOT, XRCC1, XRCC5, XRCC6, XRN2, YARS1, YARS2, YBX1, YKT6, YTHDF2, YTHDF3, YWHAB, YWHAE, YWHAG, YWHAH, YWHAQ, YWHAZ, ZC3H14, ZC3H15, ZC3HAV1, ZFR, ZMPSTE24, ZNF207, ZNF326, ZW10, ZYX, ZZEF1

Column: JCB_201711002_DataS1.xlsx-Hits_in_both_replicas_BJ-Gene_names
Caption: Dataset 1 (Excel file)
Genes (1875): AAK1, AARS1, ABCE1, ABCF1, ABCF2, ABCF3, ABHD10, ABHD14B, ABI1, ABR, ABRAXAS2, ACAA1, ACAA2, ACACA, ACAD9, ACADM, ACADVL, ACAP2, ACAT1, ACAT2, ACBD3, ACIN1, ACLY, ACO2, ACOT13, ACOT7, ACOT9, ACOX1, ACSF2, ACSL3, ACSL4, ACTB, ACTBL2, ACTG1, ACTN1, ACTN4, ACTR10, ACTR1A, ACTR1B, ACTR2, ACTR3, ADAM9, ADAR, ADD1, ADD3, ADH5, ADK, ADPRS, ADSL, ADSS2, AGFG1, AGK, AGPS, AHCY, AHNAK, AHNAK2, AHSA1, AIFM1, AIMP1, AIMP2, AIP, AK1, AK2, AK3, AKAP12, AKR1A1, AKR1B1, AKR7A2, AKT1, ALCAM, ALDH18A1, ALDH1A1, ALDH1B1, ALDH1L2, ALDH2, ALDH7A1, ALDH9A1, ALDOA, ALDOC, ALG1, AMPD2, ANKFY1, ANKRD13A, ANLN, ANO10, ANP32A, ANP32B, ANPEP, ANXA1, ANXA11, ANXA4, ANXA5, ANXA6, ANXA7, AP1B1, AP1G1, AP1M1, AP2A1, AP2A2, AP2B1, AP2M1, AP3B1, AP3D1, AP3M1, AP3S1, APBA1, APBB1IP, APEH, APEX1, API5, APMAP, APOOL, APPL2, ARCN1, ARF4, ARFGAP1, ARFGAP2, ARFGAP3, ARFIP1, ARHGAP1, ARHGAP18, ARHGDIA, ARHGEF1, ARHGEF17, ARHGEF2, ARL1, ARL3, ARL6IP1, ARL8A, ARL8B, ARMC10, ARMC6, ARMC9, ARMCX3, ARPC1A, ARPC1B, ARPC2, ARPC3, ASAH1, ASAP1, ASCC3, ASNS, ASPH, ASS1, ATAD3A, ATG7, ATIC, ATL3, ATP13A1, ATP13A3, ATP1A1, ATP1B3, ATP2A2, ATP2B1, ATP2B4, ATP2C1, ATP5F1A, ATP5F1B, ATP5F1C, ATP5PB, ATP5PD, ATP5PO, ATP6AP1, ATP6V0A1, ATP6V0D1, ATP6V1A, ATP6V1B2, ATP6V1C1, ATP6V1D, ATP6V1E1, ATP6V1H, ATRIP, ATXN10, ATXN2, ATXN2L, BAG2, BAG3, BAG6, BASP1, BCAP31, BCAR1, BCAT1, BCL2L13, BCLAF1, BDH2, BICD2, BLVRA, BLVRB, BPNT1, BPNT2, BRIX1, BSG, BUB3, BZW1, BZW2, C1QBP, CAB39, CACYBP, CAD, CALCOCO1, CALCOCO2, CALD1, CALR, CALU, CAMK2D, CAND1, CANX, CAP1, CAP2, CAPG, CAPN1, CAPN2, CAPNS1, CAPRIN1, CAPZA1, CAPZA2, CAPZB, CARM1, CARS1, CAST, CAT, CAV1, CAVIN1, CAVIN3, CBR1, CBR3, CBX3, CBX5, CCAR2, CCDC25, CCDC47, CCDC93, CCN1, CCN2, CCND1, CCT2, CCT3, CCT4, CCT5, CCT6A, CCT7, CCT8, CD109, CD151, CD2AP, CD44, CD47, CD59, CD63, CD81, CD9, CDC37, CDC42, CDC42BPB, CDC50A, CDC5L, CDH2, CDK2, CDK4, CDK5, CDK5RAP3, CDV3, CEBPZ, CENPF, CEP170, CERS2, CERT1, CFL1, CFL2, CHCHD3, CHD4, CHID1, CHMP2A, CHMP3, CHMP4B, CHORDC1, CIAPIN1, CISD1, CISD2, CKAP4, CKAP5, CLASP1, CLCN7, CLIC1, CLIC4, CLINT1, CLIP1, CLIP2, CLPP, CLPTM1, CLPTM1L, CLPX, CLTB, CLTC, CLTCL1, CLUH, CMBL, CMPK1, CNDP2, CNN1, CNN2, CNN3, CNOT1, CNOT12, CNOT3, CNP, CNPY3, COBLL1, COL11A1, COL12A1, COL1A1, COL1A2, COL2A1, COL4A1, COL4A2, COL6A1, COL6A2, COL6A3, COLGALT1, COMMD4, COMT, COPA, COPB1, COPB2, COPE, COPG1, COPS2, COPS3, COPS4, COPS5, COPS6, COPS7A, CORO1B, CORO1C, COTL1, COX4I1, COX5B, CPD, CPNE1, CPNE3, CPOX, CPPED1, CPSF6, CPT1A, CRK, CRTAP, CRYAB, CRYZ, CS, CSDE1, CSE1L, CSK, CSNK1A1, CSNK2A2, CSPG4, CSRP1, CSRP2, CSTB, CTBP2, CTHRC1, CTNNA1, CTNNA2, CTNNB1, CTNND1, CTPS1, CTSA, CTSB, CTSK, CTSZ, CTTN, CTTNBP2NL, CUL1, CUL2, CUL3, CUL4B, CUL5, CYB5R1, CYB5R2, CYB5R3, CYFIP1, CYP20A1, CYP51A1, CZIB, DAB2, DAG1, DAP3, DBN1, DBNL, DCBLD2, DCK, DCLK2, DCPH1, DCTD, DCTN2, DCTN3, DCTN4, DCUN1D1, DDAH1, DDAH2, DDB1, DDOST, DDR2, DDX1, DDX17, DDX19A, DDX21, DDX23, DDX24, DDX39B, DDX3X, DDX42, DDX46, DDX5, DDX6, DECR1, DEK, DENR, DERA, DGKA, DHCR24, DHCR7, DHRS4, DHRS7, DHX15, DHX29, DHX30, DHX9, DIAPH1, DIMT1, DIP2B, DIS3, DKC1, DLAT, DLD, DLG1, DLGAP4, DLST, DNAJA1, DNAJA2, DNAJB1, DNAJB11, DNAJB2, DNAJB4, DNAJC10, DNAJC13, DNAJC3, DNAJC7, DNAJC8, DNM1L, DNM2, DOCK10, DOCK5, DOCK7, DPM1, DPP3, DPP4, DPP7, DPP9, DPYSL2, DPYSL3, DRG1, DRG2, DSP, DST, DSTN, DTYMK, DUSP3, DYNC1H1, DYNC1I2, DYNC1LI1, DYNC1LI2, EBF2, EBNA1BP2, EBP, ECH1, ECHDC1, ECHS1, ECM1, EDC4, EEA1, EEF1B2, EEF1D, EEF1G, EEF2, EFTUD2, EGFR, EHBP1, EHD1, EHD2, EHD3, EHD4, EIF1AY, EIF2A, EIF2AK2, EIF2AK4, EIF2B1, EIF2B3, EIF2B4, EIF2S1, EIF2S2, EIF3A, EIF3B, EIF3D, EIF3E, EIF3F, EIF3G, EIF3I, EIF3J, EIF3K, EIF3L, EIF3M, EIF4A1, EIF4A2, EIF4A3, EIF4B, EIF4E, EIF4G1, EIF4G2, EIF4G3, EIF5, EIF5B, EIF6, ELAC2, ELAVL1, ELOB, ELOC, ELP1, EMC1, EMC7, EMD, EMG1, EML2, EML4, ENAH, ENG, ENO1, ENO2, EPB41L2, EPB41L3, EPG5, EPHA2, EPHX1, EPRS1, EPS15L1, EPS8, EPS8L2, ERBIN, ERC1, ERGIC1, ERGIC3, ERH, ERLIN1, ERLIN2, ERO1A, ERP29, ERP44, ESD, ESYT1, ESYT2, ETF1, ETFA, ETFB, EWSR1, EXOC1, EXOC2, EXOC3, EXOC4, EXOC6B, EXOC7, EXOC8, EXOSC2, EZR, FABP3, FADS2, FAF1, FAF2, FAH, FAHD1, FAM114A2, FAM120A, FAM3C, FAM50A, FAP, FAR1, FARP1, FARSA, FARSB, FAS, FASN, FBL, FBLN2, FDPS, FDXR, FERMT2, FGD4, FH, FHIP2A, FHL1, FHL2, FHOD1, FKBP10, FKBP15, FKBP3, FKBP4, FKBP9, FLII, FLNA, FLNB, FLNC, FLOT1, FLOT2, FN1, FNDC3A, FNDC3B, FSCN1, FSTL1, FTH1, FTL, FUBP1, FUBP3, FUS, FXR1, FXR2, FYCO1, G3BP1, G3BP2, G6PD, GAA, GABARAPL2, GALNT2, GANAB, GAPDH, GART, GATD3, GBA1, GBE1, GBF1, GBP1, GCLM, GCN1, GDI1, GDI2, GET3, GFM1, GFPT1, GFUS, GGA1, GGH, GIGYF2, GIPC1, GJA1, GLB1, GLG1, GLO1, GLOD4, GLRX3, GLS, GM2A, GMFB, GMPPA, GMPR2, GMPS, GNA11, GNA13, GNAI2, GNAS, GNB1, GNB2, GNB4, GNL1, GNL3, GNPDA1, GNS, GOLGA2, GOLGA3, GOLGA4, GOLGA5, GOLGB1, GOLIM4, GOPC, GOT1, GOT2, GPD2, GPI, GPNMB, GPS1, GPX1, GPX8, GRAMD2B, GRB2, GREM1, GRHPR, GRIPAP1, GRPEL1, GSK3B, GSN, GSPT1, GSR, GSS, GSTK1, GSTM2, GSTM3, GSTO1, GSTP1, GSTT1, GTF2F2, GTF2I, GTPBP4, GYS1, H1-0, H1-10, H1-2, H1-5, H4C1, HACD3, HACL2, HADH, HADHA, HADHB, HAGH, HARS1, HAUS4, HBS1L, HCFC1, HDGF, HDLBP, HEATR1, HEBP1, HEBP2, HECTD1, HERC4, HEXA, HEXB, HGS, HIBADH, HK1, HK2, HLA-A, HM13, HMGB1, HMGCL, HMGCS1, HMOX1, HNRNPA0, HNRNPA2B1, HNRNPA3, HNRNPAB, HNRNPD, HNRNPDL, HNRNPF, HNRNPH1, HNRNPH3, HNRNPK, HNRNPL, HNRNPM, HNRNPU, HNRNPUL1, HOOK3, HP1BP3, HPRT1, HS1BP3, HSD17B10, HSD17B12, HSD17B4, HSDL2, HSP90AA1, HSP90AB1, HSP90B1, HSPA1A, HSPA2, HSPA4, HSPA5, HSPA8, HSPA9, HSPB1, HSPB8, HSPBP1, HSPD1, HSPE1, HSPH1, HUWE1, HYOU1, IARS1, IARS2, ICAM1, IDE, IDH1, IDH2, IDH3A, IDH3B, IDI1, IFI16, IFIT5, IGBP1, IGF2BP1, IGF2BP2, IGF2BP3, IGF2R, IGFBP7, IKBIP, IKBKG, ILF2, ILF3, ILK, IMMT, IMPA1, IMPDH1, IMPDH2, INF2, INPPL1, IPO5, IPO7, IPO9, IQGAP1, IRGQ, IST1, ITGA2, ITGA3, ITGA4, ITGA5, ITGA6, ITGAV, ITGB1, ITGB5, ITGB6, ITPA, ITPR3, ITSN1, IVD, KANK2, KARS1, KATNAL2, KHDRBS1, KHSRP, KIF5B, KIRREL1, KLC1, KPNA3, KPNA4, KPNB1, KRT18, KTN1, KYAT3, L1CAM, LACTB, LAMB1, LAMB2, LAMC1, LAMP1, LAMP2, LAP3, LARP1, LARP4, LARS1, LASP1, LDHA, LDHB, LDLR, LETM1, LGALS1, LGALS3, LIMA1, LIMCH1, LIMS1, LIPA, LMAN1, LMAN2, LMCD1, LMF2, LMNA, LMNB1, LMNB2, LMO7, LNPEP, LONP1, LOXL2, LPP, LPXN, LRP1, LRP10, LRPAP1, LRPPRC, LRRC47, LRRC57, LRRC59, LRRFIP1, LRSAM1, LSM12, LSM2, LSS, LTA4H, LUC7L2, LUC7L3, LYPLA1, LZTFL1, MACF1, MACROH2A1, MAGED2, MAN1B1, MAN2A1, MANF, MAP1A, MAP1B, MAP1S, MAP2K1, MAP2K2, MAP2K3, MAP4, MAP7D1, MAPK1, MAPK14, MAPK3, MAPRE1, MARCKS, MAT2A, MAT2B, MATR3, MAVS, MBOAT7, MCM2, MCM3, MCM4, MCM5, MCM6, MCM7, MCU, MDH1, MDH2, MDN1, ME1, ME2, MEAK7, MEMO1, MESD, MFGE8, MGST1, MIA3, MICAL1, MICAL2, MKI67, MLEC, MME, MMP1, MMP14, MMP2, MMP3, MMS19, MMUT, MOB4, MOGS, MON2, MOV10, MOXD1, MPI, MPRIP, MPST, MPZL1, MRC2, MROH1, MRPS22, MRPS27, MRPS5, MRTO4, MSMO1, MSN, MT-ATP6, MTAP, MTCH1, MTCH2, MTDH, MTHFD1, MTHFD1L, MTMR6, MTREX, MVD, MVK, MVP, MXRA8, MYBBP1A, MYDGF, MYH10, MYH14, MYH9, MYL6, MYLK, MYO18A, MYO1B, MYO1C, MYO1D, MYO1E, MYO5A, MYO6, MYO9B, MYOF, NAA10, NAA15, NAA50, NACA, NADSYN1, NAE1, NAGK, NAMPT, NANS, NAP1L1, NAPA, NAPG, NAPRT, NARS1, NASP, NAT10, NAXE, NBR1, NCBP1, NCDN, NCEH1, NCKAP1, NCLN, NCOA4, NCSTN, NDUFA10, NDUFA9, NDUFS1, NDUFS2, NDUFV1, NEB, NECAP1, NEK7, NEK9, NEMF, NES, NEXN, NHERF1, NHLRC2, NIBAN1, NIBAN2, NIFK, NIPSNAP3A, NIT1, NIT2, NLN, NME1, NMT1, NNMT, NNT, NOC2L, NONO, NOP2, NOP56, NOP58, NPC1, NPC2, NPEPPS, NPLOC4, NPM1, NQO1, NRBP1, NRDC, NRP1, NSDHL, NSF, NSFL1C, NSUN2, NT5C2, NT5E, NUCB1, NUCB2, NUCLEOLIN, NUDC, NUDCD1, NUDT21, NUDT5, NUFIP2, NUMA1, NUP133, NUP153, NUP205, NUP214, NUP54, NUP58, NUP93, NUP98, NXN, OAT, OCRL, OGA, OGDH, OLA1, OPA1, OPTN, OSBP, OSBPL3, OSBPL8, OSBPL9, OSTF1, OTUB1, OXCT1, OXSR1, P3H1, P4HA1, P4HA2, P4HB, PA2G4, PABPC1, PABPC4, PACS1, PACSIN2, PAFAH1B1, PAICS, PAK2, PALLD, PALM2AKAP2, PAPSS1, PAPSS2, PARK7, PARP1, PARP4, PARVA, PAWR, PBDC1, PBXIP1, PCBP1, PCBP2, PCDHGB7, PCID2, PCK2, PCNA, PCNP, PCYOX1, PCYT1A, PCYT2, PDCD10, PDCD11, PDCD6IP, PDHA1, PDHB, PDIA3, PDIA4, PDIA5, PDIA6, PDLIM1, PDLIM5, PDLIM7, PDXDC1, PEA15, PEBP1, PELP1, PEPD, PES1, PFAS, PFKL, PFKM, PFKP, PFN1, PGD, PGK1, PGLS, PGM1, PGM2, PGM3, PGRMC2, PHB1, PHB2, PHGDH, PHLDB1, PHLDB2, PI4K2A, PICALM, PIGN, PIP4K2A, PIP4K2C, PITHD1, PITPNA, PITPNB, PITRM1, PKM, PKN1, PLAA, PLAUR, PLCB3, PLCG1, PLEC, PLIN2, PLIN3, PLOD1, PLOD2, PLOD3, PLPBP, PLS3, PLXNB2, PML, PMM2, PMPCA, PMPCB, PNKD, PNN, PNP, PNPO, PNPT1, POLR1C, POLR2A, PON2, POP1, POR, PPA1, PPA2, PPFIBP1, PPIA, PPIB, PPIC, PPID, PPME1, PPP1CB, PPP1R12A, PPP1R12C, PPP1R18, PPP1R7, PPP2CA, PPP2R1A, PPP2R2A, PPP2R5E, PPP4R1, PPP5C, PPP6C, PPP6R1, PRDX1, PRDX2, PRDX3, PRDX4, PRDX5, PRDX6, PREP, PRKAA1, PRKACB, PRKAG1, PRKAR1A, PRKAR2A, PRKCA, PRKCSH, PRKDC, PRKG1, PRKRA, PRMT1, PRMT5, PRPF19, PRPF40A, PRPF6, PRPF8, PRPS1, PRRC1, PRRC2A, PRRC2C, PSAP, PSAT1, PSMA1, PSMA2, PSMA3, PSMA4, PSMA5, PSMA6, PSMB1, PSMB2, PSMB3, PSMB4, PSMB5, PSMB6, PSMB7, PSMC1, PSMC2, PSMC3, PSMC4, PSMC5, PSMC6, PSMD1, PSMD11, PSMD12, PSMD13, PSMD14, PSMD2, PSMD3, PSMD4, PSMD5, PSMD6, PSMD7, PSMD8, PSMD9, PSME1, PSME3, PSMF1, PSMG1, PTBP1, PTGES3, PTGR1, PTGS1, PTK7, PTMA, PTPN1, PTPN23, PUF60, PUM1, PURA, PVR, PWP1, PXDN, PXN, PYCR1, PYCR2, PYCR3, PYGB, PYGL, QDPR, QNG1, RAB10, RAB11FIP5, RAB14, RAB18, RAB1A, RAB21, RAB23, RAB29, RAB32, RAB34, RAB35, RAB3A, RAB3B, RAB3D, RAB3GAP1, RAB3GAP2, RAB5B, RAB5C, RAB7A, RAB8A, RABEP1, RABGGTA, RABGGTB, RABL3, RACK1, RAD50, RAI14, RALA, RALB, RALY, RAN, RANBP1, RANBP2, RANGAP1, RAP1B, RAP1GDS1, RAP2B, RARS1, RBBP4, RBBP7, RBM12, RBM14, RBM28, RBM39, RBMS2, RCC1, RCN1, RCN2, RDH11, RDX, RECQL, REEP5, RELCH, RER1, RETSAT, REXO2, RFTN1, RHOC, RHOG, RHOT2, RIC8A, RMDN1, RMDN3, RND3, RNH1, RNPEP, RO60, ROCK1, ROCK2, RP2, RPA1, RPL10, RPL10A, RPL11, RPL12, RPL13, RPL13A, RPL14, RPL15, RPL17, RPL18, RPL18A, RPL21, RPL23, RPL23A, RPL24, RPL27, RPL28, RPL29, RPL3, RPL30, RPL32, RPL34, RPL35A, RPL36, RPL37A, RPL38, RPL4, RPL5, RPL6, RPL7, RPL7A, RPL8, RPL9, RPLP1, RPLP2, RPN1, RPN2, RPRD1B, RPS10, RPS11, RPS12, RPS13, RPS15, RPS16, RPS18, RPS19, RPS2, RPS20, RPS23, RPS25, RPS27, RPS27L, RPS3, RPS3A, RPS4X, RPS5, RPS6, RPS6KA3, RPS7, RPS8, RPS9, RRAS, RRAS2, RRBP1, RRM1, RRM2, RRP9, RSL1D1, RSU1, RTCA, RTCB, RTN4, RTRAF, RUFY1, RUVBL1, RUVBL2, S100A11, S100A13, S100A4, SACM1L, SAE1, SAFB, SAMD4B, SAMM50, SAR1A, SASS6, SBDS, SCAMP3, SCAMP4, SCARB2, SCFD1, SCIN, SCP2, SCRIB, SCRN1, SCYL1, SDCBP, SDHA, SDHB, SEC13, SEC16A, SEC22B, SEC23A, SEC23IP, SEC24A, SEC24C, SEC24D, SEC31A, SEC61A1, SEC63, SEL1L, SEMA7A, SEPHS1, SERBP1, SERINC1, SERPINB1, SERPINB6, SERPINB8, SERPINE1, SERPINE2, SERPINH1, SET, SF1, SF3A1, SF3A2, SF3A3, SF3B1, SF3B2, SF3B3, SFN, SFPQ, SFXN1, SFXN3, SGPL1, SGTA, SH2D4A, SH3GL1, SH3GLB1, SH3KBP1, SH3PXD2B, SHC1, SHMT2, SIRT2, SKIC3, SKP1, SLAIN2, SLC12A2, SLC12A4, SLC16A3, SLC17A5, SLC1A5, SLC25A1, SLC25A11, SLC25A12, SLC25A13, SLC25A20, SLC25A24, SLC25A3, SLC25A5, SLC25A6, SLC30A1, SLC33A1, SLC35B2, SLC38A2, SLC39A14, SLC3A2, SLC9A1, SLFN5, SLK, SMC1A, SMC2, SMC3, SMC4, SMN1, SMS, SMTN, SNAP23, SND1, SNRNP200, SNRNP70, SNRPA1, SNRPB2, SNRPD2, SNTB2, SNX1, SNX17, SNX2, SNX3, SNX6, SNX8, SNX9, SOD2, SORT1, SPAG9, SPARC, SPART, SPATS2L, SPCS2, SPCS3, SPPL2A, SPRYD4, SPRYD7, SPTAN1, SPTBN1, SPTLC1, SPTLC2, SQOR, SQSTM1, SRC, SRGAP1, SRM, SRP54, SRP68, SRP72, SRPK1, SRPRA, SRPRB, SRR, SRRM1, SRRM2, SRRT, SRSF1, SRSF9, SSB, SSBP1, SSR1, SSR4, SSRP1, STAM, STAT1, STAT2, STAT3, STAU1, STING1, STIP1, STK10, STK24, STMN1, STOM, STOML2, STRAP, STT3A, STT3B, STUB1, STX12, STX4, STX7, STXBP1, STXBP3, SUCLA2, SUCLG1, SUCLG2, SUGT1, SUMO1, SUPT16H, SWAP70, SYAP1, SYNCRIP, SYPL1, TAGLN, TAGLN2, TALDO1, TAOK3, TARDBP, TARS1, TAX1BP1, TBC1D13, TBC1D2, TBCD, TBCE, TBK1, TBL2, TCEA1, TCERG1, TCIRG1, TCP1, TECR, TES, TEX264, TFG, TFRC, TGFB1I1, TGFBI, TGM2, TGOLN2, THBS1, THOP1, THRAP3, THUMPD1, THY1, TIAL1, TIGAR, TIMM44, TIMP1, TIMP3, TIPRL, TJP1, TJP2, TKT, TLN1, TLN2, TM9SF2, TM9SF3, TM9SF4, TMED1, TMED10, TMED4, TMED7, TMED9, TMEM214, TMEM245, TMEM33, TMEM43, TMEM59, TMF1, TMOD3, TMPO, TMX1, TMX2, TMX3, TNC, TNPO1, TNS1, TNS3, TOM1, TOM1L2, TOMM34, TOMM40, TOMM70, TOP1, TOP2A, TOP2B, TOR1AIP1, TOR1AIP2, TP53BP2, TP53I3, TPBG, TPD52L2, TPI1, TPM1, TPM2, TPM3, TPM4, TPMT, TPP2, TPR, TPT1, TRAM1, TRAP1, TRIM25, TRIM28, TRIM32, TRIM4, TRIO, TRIOBP, TRIP11, TRIP12, TRIP6, TRMT10C, TSFM, TSG101, TSLIG3A, TSN, TSPAN4, TSPAN6, TSPO, TTLL12, TTYH3, TUBA1B, TUBA1C, TUBA4A, TUBB, TUBB2A, TUBB3, TUBB4B, TUBB6, TUBB8, TUFM, TWF1, TWF2, TXLNA, TXN, TXNDC12, TXNDC17, TXNDC5, TXNDC9, TXNL1, TXNRD1, U2AF2, UACA, UAP1, UBA1, UBA2, UBA6, UBAP2, UBAP2L, UBE2K, UBE2L3, UBE2M, UBE4B, UBFD1, UBQLN2, UBR4, UBTF, UCHL1, UCHL3, UFL1, UGDH, UGGT1, UGP2, UMPS, UNC45A, UPF1, UQCRC1, UQCRC2, USO1, USP10, USP14, USP24, USP47, USP5, USP7, USP9X, UTRN, VAC14, VAPA, VAPB, VARS1, VASN, VASP, VAT1, VBP1, VCL, VCP, VDAC1, VDAC2, VDAC3, VIM, VKORC1L1, VPS11, VPS16, VPS18, VPS25, VPS26A, VPS26B, VPS29, VPS33A, VPS35, VPS35L, VPS4B, VPS51, VPS53, VTI1B, WARS1, WASF2, WASHC4, WASHC5, WBP2, WDR1, WDR12, WDR19, WDR43, WDR44, WDR77, WFS1, XPNPEP1, XPO1, XPO7, XPOT, XRCC5, XRCC6, XRN2, YARS1, YBX1, YKT6, YLPM1, YTHDF2, YTHDF3, YWHAB, YWHAE, YWHAG, YWHAH, YWHAQ, YWHAZ, ZC3H15, ZC3H7B, ZC3HAV1, ZFR, ZMPSTE24, ZNF207, ZNF440, ZW10, ZYX
